Paper: PMC10765368
Source: Rummagene, which extracts columns of genes from supplementary tables. Genes are given as human symbols even where the study used another organism, and not in the table's order.

Column: nihms-1945822.nxml--Gene
Caption: enzymes break down compounds from the aldehyde form to the less toxic acid form. **Table 5**  Subset of aldehyde dehydrogenases (adapted from Koppaka et al., 2012)ALDH1A1ALDH1A2ALDH1A3ALDH1B1ALDH2ALDH8A1
Genes (6): ALDH1A1 ALDH1A2 ALDH1A3 ALDH1B1 ALDH2 ALDH8A1
